Paper: PMC3500769 (part 2 of 3)
Gene lists read by software from the paper's tables and supplementary files (Rummagene). Names were converted to human gene symbols, whatever the organism studied; row order is not kept.

Column: srep00875-s3.xls-GATA3-Time_4
Caption: Supplementary InformationSuppl. File 2
Genes (343): ACER3, ADAM20, ADAMTS20, AGBL4, AKAP6, AMPD1, ANKRD11, AP4B1, AP4E1, APCDD1L, APP, APPBP2, ARFGEF2, ARHGAP28, ARHGAP5, ARL4D, ARPP19, ASH1L, ATOSA, ATP1A1, ATP8B4, ATP9A, B3GALT2, BAGE, BATF, BAZ1A, BCAS1, BCAS2, BCAS3, BCAS4, BCL2L15, BCL9, BDNF, BMP7, BRIP1, BTBD7, C12orf42, C14orf39, CA14, CA4, CA5A, CACNA1E, CALML3, CASQ2, CCDC198, CD160, CD2, CD5L, CDC27, CDH13, CDH22, CDH4, CDYL2, CEP128, CERS2, CFH, CFL2, CHCT1, CHD6, CHEK2, CIMIP1, COA4, COG3, CPNE8, CR2, CRNKL1, CSDE1, CSRP1, CTCFL, CTSZ, CYP24A1, DCLRE1A, DCLRE1B, DEFB123, DENND2C, DEXI, DGCR6, DHX32, DHX40, DIO2, DMXL2, DOK5, DPF3, DSCAM, DTD1, DTWD1, DUSP23, ECM1, EDN3, EEIG2, EFCAB13, EFCAB3, EHF, EMSY, ENSA, ERGIC3, ERI3, ESD, ESRRG, EYA2, FAM163A, FAM20B, FANCA, FANK1, FAR1, FBXO33, FEZ1, FIBIN, FLG2, FLRT2, FOXA1, FOXA2, FOXL1, FSCB, FUT8, GABPB2, GCSH, GJA5, GLDN, GNAS, GNB5, GPHN, GPR25, GSTZ1, HAO1, HEATR6, HFM1, HIPK1, HIVEP3, HMCN1, HOXB3, HOXC13, HTR2A, HYDIN, ID1, INTS2, JPT1, KCND3, KCNK2, KCTD14, KCTD3, KIAA0040, KIAA0513, KIAA0586, KIF16B, KRT27, KRT36, KRT78, LAMC1, LDLRAD2, LEMD1, LHX9, LRRC42, LRRC4C, LRRC74A, LYSMD2, MAB21L3, MAF, MAGI3, MAN1A2, MAP6, MAPK6, MAPKAPK2, MC3R, MCL1, MDGA2, MED13, MFAP4, MIMS2, MIPOL1, MPPED2, MRC1, MRPL48, MTIF3, MYLK2, MYO5A, MYO5C, NACA2, NAP1L1, NARS2, NAV3, NBPF1, NBPF10, NBPF20, NBPF4, NCOA3, NELL2, NGF, NHLH2, NLE1, NOTCH2, NPAS3, NPEPL1, NRAS, NRXN3, NTNG1, OLFML3, ONECUT1, OR10T2, OTOR, PAPLN, PAPPA2, PARD6B, PARVA, PCBP3, PCDH15, PCK1, PCNX4, PDE3A, PDE4DIP, PDHX, PECAM1, PFDN4, PHACTR3, PICALM, PLA2G4A, PLAAT5, PLCG2, PMEPA1, POLR3C, POLR3GL, PPFIA2, PPM1D, PPM1E, PREX1, PRIMA1, PRKCB, PRKCH, PRMT6, PRPF18, PRPF40B, PSMB4, PTPN1, PTPN22, PTPRM, PTPRT, RAB21, RAB22A, RAB6A, RAD51B, RAD51C, RALGAPA2, RBM14, REG4, RGL1, RGS2, RGS6, RGS7, RIPOR3, RPS6KB1, RPS6KL1, RSBN1, RTEL1, RTN1, S100A10, S100A11, SCYL2, SEC22B, SERINC2, SERP2, SETD3, SIKE1, SKA2, SLC22A15, SLC24A4, SLC25A24, SLC25A44, SLC27A2, SLIRP, SNAPC1, SNX5, SOAT2, SOX6, SPATA7, SPCS2, SPO11, SPPL2A, SPRYD3, SPRYD4, SSTR1, STX16, STYX, SUCO, SULF2, SV2B, SYCP1, SYT1, SYT6, TBK1, TBX2, TBX4, TCHHL1, TEAD1, TEX14, TEX2, TIPE2, TIPE3, TOP1, TPT1, TPX2, TRHDE, TRIM33, TRIM37, TSHB, TSHZ2, TSKU, TSPAN2, TTC6, TTLL5, TUBD1, UBASH3A, USH1C, USP10, USP14, USP15, USP32, UVRAG, VAC14, VANGL1, VAPB, VAV3, VMP1, VPS45, WDR20, WDR25, WDR72, WDR74, WDR89, WIF1, WWOX, XPR1, XRN2, YES1, ZBP1, ZBTB1, ZBTB41, ZFHX3, ZFP64, ZHX3, ZMYND8, ZNF10, ZNF217, ZNF254

Column: srep00875-s3.xls-GATA3-Time_24
Caption: Supplementary InformationSuppl. File 2
Genes (285): ACP6, ADAM30, ADAR, ADCK1, AMPD1, AP1G1, AP4B1, AP4E1, APCDD1L, APP, APPBP2, ARFGEF2, ARL4D, ARNT, ARPP19, ATOSA, ATP1A1, ATP8B4, BAGE, BAGE4, BAZ1A, BCAS1, BCAS2, BCAS3, BCAS4, BCL2L1, BCL2L10, BCL2L15, BMP7, BRIP1, BTBD7, C14orf39, C1orf21, CA4, CACNA1E, CALM1, CASQ2, CBLN4, CCDC34, CCM2L, CD1C, CD58, CDC27, CDC50B, CDH13, CDH4, CDYL2, CGN, CHCT1, CHD1L, CHD6, CHEK2, CHIT1, CIMIP1, CLTC, CRNN, CSDE1, CSRP1, CTCFL, CTSS, CUL2, CYP24A1, DCLRE1B, DDAH1, DDX59, DEFB118, DEFB121, DEFB123, DENND2C, DGCR6, DHX32, DHX40, DIO2, DLST, DMXL2, DNAJB13, DOK5, DPF3, DTWD1, DYNLRB2, EEIG2, ESD, EYA2, FAM20B, FAM227B, FANK1, FBXO28, FBXO31, FCHSD2, FGF7, FLVCR2, FOXA1, FOXF1, FUT8, GABPB2, GDAP2, GDPD1, GJA5, GNAS, GPATCH2, GPHB5, GPHRB, HAO1, HDC, HEATR6, HFM1, HIPK1, HM13, HMCN1, HRNR, HSBP1, HTR2A, HYDIN, IER5, INTS2, IQSEC3, ITPK1, JDP2, KCND3, KCNJ4, KCNT2, LCP1, LEO1, LGTN, LRCH1, LRFN5, LRRC42, LRRC74A, LRRN2, MAB21L3, MAPK6, MBTPS1, MC3R, MED13, MEFV, METTL9, MICAL2, MIMS2, MIPOL1, MTIF3, MYO5A, MYO5C, MYOM1, NACA2, NAV1, NBPF1, NBPF10, NBPF11, NBPF15, NBPF20, NBPF4, NCOA3, NEGR1, NGF, NHLH2, NKX2-8, NLE1, NOTCH2, NPEPL1, NRAS, NRXN3, NTNG1, NUMB, OLFML3, ONECUT1, P2RY6, PARD6B, PARN, PC, PCK1, PDE3A, PDE4DIP, PECAM1, PFDN4, PHTF1, PI4KB, PIK3C2B, PKP1, PLEKHG3, PMEPA1, POLD3, POLR3C, PPFIA1, PPM1D, PPM1E, PPP2R5E, PREX1, PRKCH, PRMT6, PSMB4, PTPN22, PTPRT, RAB22A, RAD51B, RAD51C, RAE1, RALGAPA1, RBM38, REG4, RELT, REM1, RFWD3, RGL1, RIPOR3, RPS6KB1, RSBN1, RTEL1, S100A10, S100A11, SAMD11, SCG3, SEC16B, SEC22B, SERPINC1, SHCBP1L, SIKE1, SIPA1L1, SKA2, SLC22A15, SLC25A21, SLC25A24, SLC25A44, SLC27A2, SLC8A3, SNX27, SPCS2, SPO11, SPPL2A, SPTLC2, STX16, STX6, SULF2, SYCP1, SYT6, TAFA2, TBK1, TBX2, TBX4, TCHHL1, TDRKH, TEX14, TEX2, THEM4, TIPE3, TLK2, TMOD2, TMX1, TNFSF18, TNNT2, TOP1, TPX2, TRIM33, TRIM37, TRPM7, TSEN15, TSG101, TSHB, TSHZ2, TSPAN2, TTC6, TTC7B, TTLL5, TUBD1, UBE2T, USP14, USP32, USP50, USP8, VAC14, VANGL1, VAPB, VAV3, VMP1, VPS45, WDR72, WDR74, WFDC2, WWOX, XKR7, XPR1, ZBP1, ZHX3, ZMYND8, ZNF217, ZNF254

Column: srep00875-s3.xls-FOXA1-Time_0
Caption: Supplementary InformationSuppl. File 2
Genes (122): AMPD1, AP4B1, APCDD1L, APPBP2, ARFGEF2, ATP1A1, ATP8B4, BAGE, BCAS1, BCAS2, BCAS3, BCAS4, BCL2L15, BMP7, BRIP1, CA4, CACNA1E, CASQ2, CDC27, CDYL2, CHCT1, CIMIP1, CNTNAP4, CSDE1, CTCFL, CYP24A1, DCLRE1B, DEFB123, DENND2C, DGCR6, DMXL2, DOK5, DRC4, DTWD1, DUSP15, ESD, EYA2, FAM227B, FANK1, FOXA1, GABPB2, GLDN, HEATR6, HIPK1, HYDIN, INTS2, KCND3, LRCH1, LRRC42, MAGI3, MAPK6, MED13, MIPOL1, MNAT1, NACA2, NBPF1, NBPF15, NBPF20, NBPF4, NCOA3, NGF, NHLH2, NIBAN1, NPEPL1, NRAS, NTNG1, OLFML3, PAPPA2, PARD6B, PCK1, PDE4DIP, PECAM1, PFDN4, PMEPA1, PPM1D, PPM1E, PREX1, PRMT6, PTPN22, PTPRT, RAB22A, RAD51C, RBM38, RIPOR3, RPS6KB1, RSBN1, SCG3, SEC22B, SIKE1, SKA2, SLC22A15, SLC25A24, SNRPE, SPO11, SPTLC2, STX16, SULF2, SYCP1, SYT6, TBX2, TBX4, TEX14, TEX2, TRIM33, TRIM37, TRPM7, TSHB, TSPAN2, TUBD1, USP32, USP8, UVRAG, VAC14, VANGL1, VAPB, VAV3, VMP1, XPR1, ZBP1, ZFP64, ZMYND8, ZNF217

Column: srep00875-s3.xls-FOXA1-Time_1
Caption: Supplementary InformationSuppl. File 2
Genes (164): ACP6, AMPD1, AP4B1, AP4E1, APCDD1L, APPBP2, ARFGEF2, ARNT, ATOSA, ATP1A1, ATP8B4, AVPR1B, BAGE, BCAS1, BCAS2, BCAS3, BCAS4, BCL2L10, BCL2L15, BMP7, BRIP1, CA4, CASQ2, CBLN4, CCM2L, CCND1, CD101, CDC27, CEP128, CHCT1, CHD6, CIMIP1, CSDE1, CTCFL, CYP19A1, CYP24A1, DCLRE1B, DEFB121, DEFB123, DENND2C, DGCR6, DOK5, DTD1, DTWD1, DUSP15, EYA2, FANK1, FGF7, FOXA1, GABPB2, GAS2, GJA5, GNAS, GTF2A1, HEATR6, HIPK1, HM13, HRNR, HTR2A, HYDIN, INTS2, KCND3, KCTD21, LEO1, LIMA1, LIN7A, LRCH1, LRRC42, LRRN2, LYPLAL1, MAB21L3, MARCHF10, MC3R, MED13, MNAT1, MYO5A, NACA2, NBPF1, NBPF11, NBPF4, NCOA3, NGF, NHLH2, NPEPL1, NRAS, NRXN3, NTNG1, OLFML3, ONECUT1, P4HA3, PAPPA2, PARD6B, PCK1, PDE4DIP, PECAM1, PFDN4, PKP1, PLCG1, PLCG2, PMEPA1, PPM1D, PPM1E, PPP4R3A, PREX1, PRKAB2, PRMT6, PTPN22, PTPRT, RAB22A, RABGAP1L, RAD51C, RAE1, RBM38, RGS6, RIPOR3, RPS6KB1, RSBN1, RUBCNL, S100A10, SEC16B, SEC22B, SEL1L, SIKE1, SKA2, SLC22A15, SLC25A24, SLC27A2, SNRPE, SPATA17, SPO11, STON2, STX16, STX6, SULF2, SYCP1, SYT6, TBX2, TBX4, TCHHL1, TEX14, TEX2, TMOD3, TRIM33, TRIM37, TRPM7, TSHB, TSPAN2, TTC6, TUBD1, USH2A, USP32, USP8, VAC14, VANGL1, VAPB, VAV3, VMP1, VPS45, WDR72, WWOX, YPEL2, ZBP1, ZMYND8, ZNF217

Column: srep00875-s3.xls-FOXA1-Time_4
Caption: Supplementary InformationSuppl. File 2
Genes (117): ACER3, ADAMTS20, ANP32E, AP4B1, APCDD1L, APPBP2, ARFGEF2, ARPP19, ASTN1, ATP8B4, BAGE, BCAS1, BCAS2, BCAS3, BCAS4, BCL2L15, BMP7, BRIP1, CA4, CASQ2, CCDC198, CD58, CDC27, CDH13, CERS2, CFL2, CHCT1, CIMIP1, CSDE1, CYP24A1, DCLRE1B, DENND2C, DGCR6, DMXL2, DOK5, EYA2, FANK1, FBXO33, FOXA1, FOXA2, FREM2, HEATR6, HYDIN, ID1, INTS2, L3MBTL4, LAMC1, MAF, MC3R, MDGA2, MED13, MFAP4, NACA2, NBPF20, NCOA3, NEK7, NELL1, NGF, NHLH2, NPEPL1, NRAS, NTNG1, OLFML3, PARD6B, PCF11, PCNX4, PCSK2, PDE4DIP, PDHX, PECAM1, PFDN4, PMEPA1, POLD3, PPM1D, PPM1E, PREX1, PRIMA1, PRMT6, PTPN22, PTPRT, RAB22A, RAD51C, RGS1, RGS6, RIPOR3, RPS6KB1, RSBN1, SEC22B, SIKE1, SKA2, SLC22A15, SLC25A24, STX16, SULF2, SYCP1, SYT6, TBX2, TBX4, TCHHL1, TEX14, TEX2, TOGARAM1, TRIM33, TRIM37, TSC22D1, TSHB, TSHZ2, TSPAN2, TUBD1, USP15, USP32, VAPB, VAV3, VMP1, ZBP1, ZMYND8, ZNF217

Column: srep00875-s3.xls-FOXA1-Time_24
Caption: Supplementary InformationSuppl. File 2
Genes (126): ACP6, AMPD1, AP4B1, APCDD1L, APPBP2, ARFGEF2, ARPP19, ATOSA, ATP1A1, ATP8B4, BAGE, BCAS1, BCAS2, BCAS3, BCAS4, BCL2L15, BMP7, BRIP1, BTBD7, C14orf39, CA4, CASQ2, CDC27, CDH4, CHCT1, CHIT1, CIMIP1, CLTC, CRISPLD2, CSDE1, CTCFL, CYP24A1, DCLRE1B, DEFB119, DENND2C, DGCR6, DOK5, DTWD1, ESD, EYA2, FAM227B, FANK1, FOXA1, GABPB2, HEATR6, HIPK1, HYDIN, IL24, INTS2, KCND3, LRCH1, LRRC42, MAB21L3, MC3R, MED13, METTL9, MIPOL1, MYO5A, MYO5C, NACA2, NBPF1, NBPF11, NBPF15, NBPF4, NCOA3, NHLH2, NPEPL1, NRXN3, NTNG1, ODAD2, OLFML3, OPTC, PARD6B, PCK1, PDE4DIP, PECAM1, PFDN4, PHACTR3, PHTF1, PMEPA1, PPM1D, PPM1E, PREX1, PRMT6, PTPN22, PTPRT, RAB22A, RAD51C, RAE1, RIPOR3, RPS6KB1, RSBN1, S100A10, S100A11, SEC22B, SIKE1, SKA2, SLC22A15, SLC25A24, SLC27A2, SPO11, STX16, SULF2, SYCP1, SYT6, TBX2, TBX4, TCHHL1, TEX14, TEX2, TRIM33, TRIM37, TSHB, TSHZ2, TSPAN2, TUBD1, USP32, VAC14, VANGL1, VAPB, VAV3, VMP1, WDR72, ZBP1, ZMYND8, ZNF217

Column: srep00875-s3.xls-MYC-Time_0
Caption: Supplementary InformationSuppl. File 2
Genes (85): AMHR2, AMPD1, AP4B1, APCDD1L, APPBP2, ARFGEF2, ATP1A1, BAGE, BCAS1, BCAS2, BCAS3, BCAS4, BMP7, BRIP1, CA4, CASQ2, CHCT1, CIMIP1, CSAD, CSDE1, CTCFL, CYP24A1, DENND2C, DOK5, EYA2, FOXA1, GALC, HEATR6, HYDIN, INTS2, KCNK13, LEO1, MC3R, MYO5A, NACA2, NBPF15, NBPF20, NCOA3, NHLH2, NPEPL1, NTNG1, OLFML3, PARD6B, PCK1, PDE4DIP, PECAM1, PFDN4, PMEPA1, PPM1D, PPM1E, PREX1, PRKAB2, PRMT6, PTPN22, PTPRT, RAB22A, RAD51C, RIPOR3, RPS6KB1, RSBN1, RTEL1, SEL1L, SLC22A15, SLC25A24, SLC27A2, SPO11, STX16, SULF2, SYCP1, SYT6, TBX2, TBX4, TEX14, TRIM33, TRIM37, TSHB, TUBD1, USP32, VAPB, VAV3, VMP1, WDR72, ZBP1, ZMYND8, ZNF217

Column: srep00875-s3.xls-MYC-Time_1
Caption: Supplementary InformationSuppl. File 2
Genes (99): ACE, AMPD1, AP4B1, APCDD1L, APPBP2, ARFGEF2, ATP1A1, ATP2C2, BAGE, BCAS1, BCAS3, BCAS4, BMP7, BRIP1, CA4, CACNA1S, CASQ2, CHCT1, CIMIP1, CMIP, CSDE1, CTCFL, CYP24A1, DEFB118, DENND2C, DGCR6, DOK5, EFCAB3, EYA2, FOXA1, HCK, HEATR6, HIPK1, HMCN1, HYDIN, INTS2, JDP2, KCND3, KLHL36, KTN1, LRCH1, MED13, NACA2, NBPF15, NBPF20, NCOA3, NGF, NHLH2, NPEPL1, NTNG1, OLFML3, PARD6B, PDE4DIP, PECAM1, PFDN4, PLCG2, PMEPA1, POTEB, PPM1D, PPM1E, PREX1, PRMT6, PTPN22, RAB22A, RAD51C, RIPOR3, RPS6KB1, RTEL1, S100A11, SKA2, SLC22A15, SLC25A24, SLC27A2, SPO11, STX16, SULF2, SYCP1, SYT6, TBX2, TBX4, TEX14, TMEM260, TRIM33, TRIM37, TSPAN2, TUBD1, USP32, VANGL1, VAPB, VAV3, VMP1, XKR7, XPR1, ZBP1, ZC2HC1C, ZDHHC13, ZDHHC7, ZMYND8, ZNF217

Column: srep00875-s3.xls-MYC-Time_4
Caption: Supplementary InformationSuppl. File 2
Genes (78): ABTB3, AP4B1, APCDD1L, APP, APPBP2, ARFGEF2, ATP9A, BAGE, BCAS1, BCAS3, BCAS4, BMP7, BRIP1, C14orf39, CA4, CASQ2, CHCT1, CIMIP1, CR2, CSDE1, CYP24A1, DDAH1, DENND2C, DOK5, DSCAM, EYA2, FGF3, GNAS, HEATR6, INTS2, ITPK1, KCND3, NACA2, NBPF11, NBPF15, NCOA3, NGF, NHLH2, NPEPL1, NTNG1, OLFML3, PARD6B, PDHX, PECAM1, PFDN4, PMEPA1, PPM1D, PPM1E, PREX1, PRMT6, PTPRT, RAD51C, RBM38, RIPOR3, RPS6KB1, RSBN1, RTEL1, SPCS2, STX16, STX6, SUCO, SULF2, SYT6, TBX2, TBX4, TEX14, TRHDE, TRIM33, TRIM37, TTC6, TUBD1, USP32, VAV3, VMP1, ZBP1, ZFHX3, ZMYND8, ZNF217

Column: srep00875-s3.xls-MYC-Time_24
Caption: Supplementary InformationSuppl. File 2
Genes (83): AMPD1, AP4B1, APCDD1L, APP, APPBP2, ARFGEF2, ATP1A1, ATP8B4, BAGE, BCAS1, BCAS2, BCAS3, BCAS4, BMP7, BRIP1, CA4, CASQ2, CHCT1, CIMIP1, CSDE1, CTCFL, CYP24A1, DENND2C, DOK5, EYA2, HEATR6, HIPK1, HYDIN, INTS2, LCOR, MYO5A, MYOM1, NACA2, NBPF15, NBPF20, NCOA3, NHLH2, NPEPL1, NTNG1, OLFML3, PARD6B, PDE4DIP, PECAM1, PFDN4, PMEPA1, PPM1D, PPM1E, PREX1, PRMT6, PTPN22, PTPRT, RAB22A, RAD51C, RAE1, RIPOR3, RPS6KB1, RSBN1, RTEL1, S100A11, SAMD15, SLC22A15, SLC25A24, SPO11, STX16, SULF2, SYCP1, SYT6, TBX2, TBX4, TEX14, TRIM33, TRIM37, TSPAN2, TUBD1, UCHL5, USP32, VANGL1, VAPB, VAV3, VMP1, ZBP1, ZMYND8, ZNF217

Column: srep00875-s3.xls-NFKB-Time_0
Caption: Supplementary InformationSuppl. File 2
Genes (43): AMPD1, APCDD1L, APPBP2, BAGE, BCAS1, BCAS3, BMP7, BRIP1, CA4, CHCT1, CSDE1, CTCFL, CYP24A1, DENND2C, DMXL2, DOK5, EYA2, HEATR6, HIPK1, LRCH1, NCOA3, NGF, NHLH2, NPEPL1, NTNG1, OLFML3, PARD6B, PPM1D, PPM1E, PREX1, SEC22B, SIKE1, SLC25A24, SPO11, STX16, SULF2, TBX4, TEX14, TRIM33, TRIM37, USP32, VAV3, ZMYND8

Column: srep00875-s3.xls-NFKB-Time_1
Caption: Supplementary InformationSuppl. File 2
Genes (54): APCDD1L, APPBP2, ATOSA, ATP1A1, ATP8B4, BAGE, BCAS1, BCAS3, BMP7, BRIP1, CA4, CHCT1, CSDE1, CTCFL, CYP24A1, DCAF4, DENND2C, DOK5, EYA2, FOXA1, GPR139, HEATR6, HIPK1, HMCN1, HTR2A, MAB21L3, NCOA3, NHLH2, NPEPL1, NTNG1, OLFML3, PARD6B, PDE4DIP, PMEPA1, PPM1D, PPM1E, PREX1, RAD51B, REG4, SEC22B, SIKE1, SLC27A2, SULF2, SYCP1, SYT6, TBX4, TEX14, TRIM33, TRIM37, TSPAN2, USP32, ZBP1, ZMYND8, ZNF217

Column: srep00875-s3.xls-NFKB-Time_4
Caption: Supplementary InformationSuppl. File 2
Genes (35): AMPD1, APPBP2, BAGE, BCAS1, BCAS3, BMP7, CA4, CHCT1, CIMIP1, CSDE1, CTCFL, CYP24A1, DOK5, EYA2, FJX1, GNB5, HEATR6, HYDIN, INTS2, NCOA3, NPEPL1, PARD6B, PMEPA1, PPM1D, PTPRT, SULF2, SYT6, TBX4, TEX14, TRIM37, TSHB, USP32, ZBP1, ZMYND8, ZNF217

Column: srep00875-s3.xls-NFKB-Time_24
Caption: Supplementary InformationSuppl. File 2
Genes (46): AMPD1, APCDD1L, APPBP2, ATP1A1, ATP8B4, BCAS1, BCAS3, BMP7, BRIP1, BTBD7, CA4, CHCT1, CIMIP1, CSDE1, CTCFL, CYP24A1, DENND2C, DOK5, EYA2, HEATR6, NBPF1, NCOA3, NPEPL1, NTNG1, OLFML3, PARD6B, PPM1D, PPM1E, PREX1, PTPRT, SIKE1, SPO11, STX16, SULF2, SYCP1, SYT6, TBX4, TEX14, TRIM33, TRIM37, USP32, VANGL1, WDR72, ZBP1, ZMYND8, ZNF217

Column: srep00875-s3.xls-OCT1-Time_0
Caption: Supplementary InformationSuppl. File 2
Genes (186): ACER3, AMPD1, AP4B1, AP4E1, APCDD1L, APPBP2, ARFGEF2, ARNT, ATOSA, ATP1A1, ATP4A, ATP8B4, BAGE, BAGE4, BCAS1, BCAS2, BCAS3, BCAS4, BCL2L1, BCL2L10, BCL2L15, BCL9, BMP7, BRIP1, CA4, CASQ2, CCN1, CD160, CDC27, CDC50B, CDH13, CHCT1, CHD6, CHEK2, CIMIP1, CLTC, CPSF2, CSDE1, CTCFL, CYP24A1, DCLRE1B, DENND2C, DHX32, DHX40, DMXL2, DOK5, DORIP1, DTWD1, ESD, EYA2, FAM227B, FANK1, FBXO31, FOXA1, GABPB2, GLDN, GNAS, GNB5, GON7, GPHN, GPHRB, GPRIN2, HDC, HEATR6, HIPK1, HMGCS2, HTR2A, HYDIN, INTS2, KCND3, LEO1, LIN7A, LRCH1, LRFN5, LRRC42, LRRC49, LYSMD2, MAB21L3, MAGI3, MAPK6, MED13, MIPOL1, MNAT1, MPHOSPH6, MYO5A, MYO5C, NACA2, NAV1, NBPF1, NBPF10, NBPF11, NBPF15, NBPF20, NBPF4, NCOA3, NEK7, NHLH2, NOTCH2, NPEPL1, NRAS, NRXN3, NTNG1, OLFML3, PARD6B, PCK1, PDE3A, PDE4DIP, PECAM1, PFDN4, PGM2L1, PHACTR3, PMEPA1, POLR3C, POTEB, PPM1D, PPM1E, PREX1, PRKAB2, PRMT6, PRR13, PTPN22, PTPRT, PTRH2, RAB22A, RAD51C, RAE1, REG4, RELT, RGSL1, RIPOR3, RO60, RPS6KB1, RSBN1, S100A10, SEC16B, SEC22B, SIKE1, SKA2, SLC22A15, SLC25A21, SLC25A24, SLC27A2, SNRPE, SPATA17, SPO11, SRGAP1, SRGAP2, STX16, SULF2, SYCP1, SYCP2, SYT6, TBX2, TBX4, TEX14, TGFB2, TIPE3, TMEM121, TMOD3, TMX4, TOP1, TRIM33, TRIM37, TRPM7, TSC22D1, TSG101, TSHB, TSHZ2, TSPAN2, TTC6, TUBD1, UEVLD, USP14, USP15, USP32, UVRAG, VAC14, VANGL1, VAPB, VAV3, VMP1, WDR72, XPR1, ZBP1, ZMYND8, ZNF217

Column: srep00875-s3.xls-OCT1-Time_1
Caption: Supplementary InformationSuppl. File 2
Genes (273): AAAS, ABL2, ALG8, AMPD1, ANO1, ANP32E, AP4B1, AP4E1, APCDD1L, APPBP2, ARFGEF2, ARNT, ARPP19, ATL1, ATOSA, ATP1A1, ATP4A, ATP6V1G3, ATP8B4, BAGE, BATF, BCAS1, BCAS2, BCAS3, BCAS4, BCL2L1, BCL2L15, BEST3, BMP7, BRIP1, C1orf21, CA4, CACNA1C, CASQ2, CBY2, CCDC181, CCM2L, CD160, CDC27, CDKL1, CERS2, CHCT1, CHD1L, CHD6, CHEK2, CHRM1, CIMIP1, CLEC14A, CLTC, CNTNAP4, COX8C, CPSF2, CSDE1, CTCFL, CYP24A1, DCLRE1B, DEFB118, DENND2C, DHX32, DHX40, DLST, DMXL2, DOK5, DORIP1, DPF3, DPT, DSCAM, DTWD1, DUSP15, EGLN3, EML5, ENSA, ESD, EYA2, FAM227B, FANK1, FGF7, FMO2, FOXA1, FSCB, GABPB2, GINS2, GJA8, GMFB, GNAS, GNB5, GNS, GPHN, GTF3C1, H3-3B, HAO1, HCK, HDC, HEATR6, HIPK1, HM13, HMCN1, HMGCS2, HRNR, HTR2A, HYDIN, INTS2, IRF8, KCND3, KCNH5, KCNT2, KIAA0586, KRT6C, KRT8, LAMC2, LCP1, LIN7A, LRCH1, LRFN5, LRRC42, MAB21L3, MARK3, MBIP, MC3R, MDGA2, MED13, MIPOL1, MNAT1, MROH9, MSRB3, MYO5A, NACA2, NAV1, NBPF1, NBPF10, NBPF11, NBPF15, NBPF20, NBPF4, NCOA3, NEK7, NEU3, NFASC, NGF, NHLH2, NKX2-1, NOTCH2, NPEPL1, NR5A2, NRAS, NRXN3, NTNG1, NUMB, OLFML3, ONECUT1, OTUD7B, PAK1, PAMR1, PAPLN, PARD6B, PCK1, PDE3A, PDE4DIP, PDZK1, PECAM1, PFDN4, PHACTR3, PHTF1, PKP1, PLA2G4A, PLEKHA6, PLEKHO1, PLXDC2, PMEPA1, POGZ, PPM1A, PPM1D, PPM1E, PPP1R12B, PREX1, PRMT6, PRR11, PSMA8, PTPN22, PTPRB, PTPRM, PTPRT, RAB22A, RAB6A, RABGAP1L, RAD51B, RAD51C, RAE1, RBM38, RGS2, RGS6, RIPOR3, RNF115, RPL10L, RPS6KB1, RSBN1, S100A10, S100A11, SEC22B, SEL1L, SF3B4, SIKE1, SIPA1L1, SKA2, SKAP1, SLC11A2, SLC22A15, SLC24A3, SLC25A21, SLC25A24, SLC27A2, SLC38A6, SLC4A8, SLIRP, SORCS1, SP1, SPATA17, SPO11, SPPL2A, STON2, STX16, STX6, SULF2, SYCP1, SYNE2, SYT6, SYVN1, TAFA2, TBX2, TBX4, TEX14, TGFB2, THEM5, TIPE3, TLK2, TMEM121, TMEM9, TMOD2, TMOD3, TNFAIP2, TOP1, TPX2, TRIM33, TRIM37, TRPM7, TSG101, TSHB, TSHZ2, TSPAN2, TTC6, TTLL5, TUBD1, TUFT1, UEVLD, USH2A, USP14, USP32, VAC14, VANGL1, VAPB, VAV3, VMP1, VPS45, WDR72, WWOX, XKR7, XPR1, ZBP1, ZCRB1, ZDHHC20, ZHX3, ZMYND8, ZNF217

Column: srep00875-s3.xls-OCT1-Time_4
Caption: Supplementary InformationSuppl. File 2
Genes (189): ADAM30, ADCK1, AMPD1, ANKRD11, ANKRD26, APCDD1L, APPBP2, ARFGEF2, ARNT, ASTN1, ATP1A1, ATP4A, ATP8B4, ATP9A, BAGE, BATF, BCAS1, BCAS2, BCAS3, BCAS4, BCL2L15, BCL9, BDNF, BMP7, BRIP1, BTBD7, C4BPA, CA4, CACNA1E, CAPN5, CASQ2, CBLN4, CCDC198, CD5L, CDC27, CDH13, CDH4, CFL2, CHCT1, CHD1L, CIMIP1, CLEC3A, CRNKL1, CSDE1, CTCFL, CYP24A1, DCLRE1B, DENND2C, DLST, DMXL2, DOK5, DPF3, DTWD1, EDN3, EEIG2, EHF, EIF2S1, ESD, ESRRG, EYA2, FAM217B, FAM227B, FANK1, FAR1, FEZ1, FGF7, FMO3, FRS2, GNAS, GPHN, HDC, HEATR6, HIPK1, HMCN1, HOXC13, HYDIN, ID1, INTS2, ITPK1, KCND3, KCNH5, KCTD3, KIF16B, KRT81, KTN1, LEMD1, LRRC42, MAB21L3, MAGI3, MED13, MED13L, METTL15, MRGPRX1, NACA2, NBPF1, NBPF15, NBPF20, NBPF4, NCOA3, NEGR1, NELL1, NGF, NHLH2, NIBAN1, NPEPL1, NRAS, NTNG1, OLFML3, ONECUT1, PARD6B, PARVA, PCBP3, PCK1, PDE3A, PDE4DIP, PECAM1, PFDN4, PICALM, PLA2G4A, PLEKHG3, PMEPA1, PPM1D, PPM1E, PPP1R12A, PREX1, PRKCH, PRMT6, PRPF18, PTPN22, PTPRC, PTPRT, RAB22A, RAD51B, RAD51C, RGS2, RGSL1, RIPOR3, RPS6KB1, RRP15, RSBN1, S100A11, SBSN, SCYL2, SEC22B, SETD3, SIKE1, SIX4, SIX6, SKA2, SLC22A15, SLC25A24, SLC27A2, SNAPC1, SNX5, SORCS1, SPATA17, SPATA7, SPCS2, STX16, STYX, SULF2, SYCP1, SYT6, TBX2, TBX4, TEX14, TMEM121, TRIM33, TRIM37, TSHZ2, TSPAN2, TTC7B, TUBD1, UBASH3A, USH2A, USP14, USP32, VAC14, VANGL1, VAPB, VAV3, VMP1, VPS45, WWOX, ZBP1, ZBTB1, ZHX3, ZMYND8, ZNF217

Column: srep00875-s3.xls-OCT1-Time_24
Caption: Supplementary InformationSuppl. File 2
Genes (179): ACP6, ADAR, AMPD1, AP4B1, AP4E1, APCDD1L, APPBP2, ARFGEF2, ARNT, ATP1A1, ATP4A, ATP8B4, BAGE, BAGE4, BANP, BCAS1, BCAS2, BCAS3, BCAS4, BCL2L10, BCL2L15, BMP7, BRIP1, CA4, CACNA1C, CAMSAP2, CASQ2, CBLN4, CCDC34, CDC27, CDYL2, CFHR3, CHCT1, CHD1L, CHD6, CHEK2, CIMIP1, CMC2, COP1, CSDE1, CTCFL, CYP24A1, DCLRE1B, DDAH1, DENND2C, DHX32, DMXL2, DOK5, DTWD1, ESD, EYA2, FAM227B, FANK1, FGF7, FOXA1, FOXF1, FUT8, GABPB2, GDAP2, GNAS, GPHN, HEATR6, HIPK1, HM13, HORMAD1, HYDIN, IER5, INTS2, KCND3, KTN1, LRCH1, LRRC42, LRRN2, MAB21L3, MC3R, MED13, MED6, MICAL2, MIMS2, MIPOL1, MYO5A, MYO5C, NACA2, NBPF1, NBPF10, NBPF11, NBPF15, NBPF20, NBPF4, NCOA3, NGF, NHLH2, NIBAN1, NOTCH2, NPEPL1, NRAS, NTNG1, ODAD2, OLFML3, PARD6B, PCK1, PDE3A, PDE4DIP, PECAM1, PELI2, PFDN4, PHTF1, PMEPA1, PPM1D, PPM1E, PREX1, PRMT6, PSMB4, PTPN22, PTPRT, PTRH2, RAB22A, RAD51C, RAE1, RALGAPA1, RIPOR3, RPS6KB1, RSBN1, S100A11, SAMD15, SCG3, SEC16B, SEC22B, SHCBP1L, SIKE1, SKA2, SLC22A15, SLC25A24, SLC27A2, SNX27, SPO11, SPTLC2, STX16, STX6, SULF2, SYCP1, SYNJ2BP, SYT6, TBK1, TBX4, TCHHL1, TDRKH, TEX14, TIPE3, TLK2, TNNT2, TOP1, TPX2, TRIM33, TRIM37, TRPM7, TSHB, TSHR, TSHZ2, TSPAN2, TTLL5, TUBD1, USP10, USP14, USP32, USP50, USP8, VAC14, VANGL1, VAPB, VAV3, VMP1, WWOX, XPR1, ZBP1, ZFP64, ZHX3, ZMYND8, ZNF217

Column: srep00875-s3.xls-PAX2-Time_0
Caption: Supplementary InformationSuppl. File 2
Genes (313): ACP6, AMPD1, ANKRD11, ANP32E, AP4B1, AP4E1, APCDD1L, APPBP2, ARFGEF2, ARL4D, ARNT, ARRB1, ATOSA, ATP1A1, ATP4A, ATP8B4, ATP9A, AXDND1, BAGE, BAGE4, BATF, BCAS1, BCAS2, BCAS3, BCAS4, BCL2L1, BCL2L10, BCL2L15, BMP7, BRINP3, BRIP1, BTBD7, C14orf39, C1orf116, CA4, CACNA1C, CASQ2, CCN1, CD160, CD1D, CDC27, CDC50B, CDH13, CDH26, CDYL2, CEP128, CEP350, CFHR5, CHCT1, CHD6, CHEK2, CIMIP1, CLMN, CLTC, CNOT2, COP1, CPSF6, CRNN, CSDE1, CSRP1, CTCFL, CYP19A1, CYP24A1, DCC, DCLRE1B, DEFB118, DEFB121, DENND2C, DGCR6, DHX32, DHX40, DMXL2, DNM3, DOK5, DPF3, DRC4, DTWD1, DUSP15, EEIG2, EFCAB3, ESD, EXD2, EYA2, FAM163A, FAM227B, FANK1, FCHSD2, FLG2, FOS, FOXA1, FSHB, FUT8, GABPB2, GALC, GDPD4, GJA5, GLDN, GNAS, GNB5, GON7, GPATCH2, GPHN, HAO1, HCK, HDC, HEATR6, HFM1, HIF1A, HIPK1, HMCN1, HMGCS2, HRNR, HSPA2, HTR2A, HYDIN, ID1, IER5, IL19, INTS2, KCND3, KCNJ12, KCNJ4, KCNK13, KLHL20, KRT18, LCOR, LDHAL6A, LEMD3, LEO1, LIMA1, LRCH1, LRFN5, LRRC42, LRRC49, LRRN2, LUZP2, LYSMD2, MAB21L3, MACROD2, MAGI3, MAPK6, MBIP, MBTPS1, MED13, MED6, MIMS2, MIPOL1, MLYCD, MNAT1, MPHOSPH6, MRPL48, MTIF3, MYO5A, MYO5C, MYOM1, NACA2, NAV1, NBPF1, NBPF10, NBPF11, NBPF15, NBPF20, NBPF4, NCOA3, NEK7, NEK9, NELFCD, NGF, NHLH2, NIBAN1, NLE1, NOTCH2, NPEPL1, NRAS, NRXN3, NTNG1, NUCKS1, NUFIP1, NUMB, OAZ3, OLFML3, ONECUT1, PAAF1, PAPPA2, PARD6B, PARN, PCK1, PDE3A, PDE4DIP, PECAM1, PEX11B, PFDN4, PHACTR3, PHLDA3, PHTF1, PKD1L2, PLCG1, PLCG2, PLEKHB1, PLEKHO1, PMEPA1, POLR3C, POTEB, PPM1D, PPM1E, PPP2R5E, PRDM15, PRELID3B, PREX1, PRKAB2, PRKCH, PRMT6, PRR13, PTPN22, PTPRC, PTPRT, PTRH2, RAB22A, RAD51B, RAD51C, RAE1, RALGAPA1, RBM38, REG4, RELT, RGS6, RIPOR3, RNF115, RO60, RPS6KB1, RSBN1, RTEL1, S100A10, S100A11, SCG3, SEC22B, SEL1L, SERPINA9, SERPINC1, SETDB1, SF3B4, SHCBP1L, SIKE1, SKA2, SLC22A15, SLC25A21, SLC25A24, SLC25A44, SLC27A2, SMG8, SNRPE, SPO11, SPTLC2, SRGAP1, STX16, STX6, SULF2, SYCP1, SYNE2, SYT6, TAFA2, TARS2, TBX2, TBX4, TEX14, TEX2, TFAP2C, TGFB2, THEM4, TIPE3, TLK2, TMOD2, TMOD3, TMX4, TOP1, TPR, TPX2, TRIM33, TRIM37, TRMT1L, TRPM7, TSC22D1, TSG101, TSHB, TSHZ2, TSPAN2, TTC6, TTLL5, TTLL9, TUBD1, UEVLD, USP14, USP15, USP32, USP50, USP8, UVRAG, VAC14, VANGL1, VAPB, VASH1, VAV3, VMP1, WDR72, WDR74, WWOX, XPR1, ZBP1, ZDHHC7, ZFP64, ZHX3, ZMYND8, ZNF217

Column: srep00875-s3.xls-PAX2-Time_1
Caption: Supplementary InformationSuppl. File 2
Genes (497): AAMDC, ACBD6, ACE, ACP6, ADAM20, ADAMTSL4, ADORA1, AMPD1, ANGEL1, ANKRD11, ANO1, ANP32E, AP4B1, AP4E1, APCDD1L, APPBP2, ARFGEF2, ARL4D, ARNT, ARPP19, ARRB1, ASTN1, ATL1, ATOSA, ATP1A1, ATP4A, ATP6V1D, ATP6V1G3, ATP8B4, ATP9A, AVPR1B, BAGE, BAGE4, BATF, BCAS1, BCAS2, BCAS3, BCAS4, BCL2L1, BCL2L10, BCL2L15, BCL9, BMP7, BRINP3, BRIP1, BRMS1L, BTBD7, BTG2, BTRC, C1orf116, C1orf21, C1orf53, C4BPA, C4BPB, CA4, CACNA1C, CACNA1E, CAMSAP2, CAND1, CASQ2, CBLN4, CCDC83, CCM2L, CCN1, CCNK, CD101, CD160, CD1E, CD55, CD58, CDC27, CDH13, CDH26, CDH4, CDKN3, CDYL2, CENPF, CEP128, CEP350, CFL2, CGN, CHCT1, CHD1L, CHD6, CHEK2, CHRM1, CIMIP1, CIPC, CLEC14A, CLTC, CMC2, COTL1, CPB2, CR2, CRISPLD2, CRNN, CROCC, CSDE1, CSRP1, CTCFL, CYP19A1, CYP24A1, DCAF4, DCAF5, DCC, DCLRE1B, DDAH1, DDHD1, DEFB118, DEFB119, DEFB121, DEFB123, DENND2C, DGCR6, DHX32, DHX40, DHX9, DIP2B, DMXL2, DOK5, DORIP1, DPY19L2, DTD1, DTWD1, DUSP15, EFCAB3, EIF2B2, EIF2S1, EIF4B, ELF5, EML5, EMSY, ENSA, EP400, ERG28, ESD, ESR2, EYA2, FAM227B, FANCM, FANK1, FAR1, FBXO33, FCHSD2, FGF7, FLG2, FMO2, FMO5, FOXA1, FRMD6, FUT8, GAB2, GABPB2, GAN, GAS2, GDAP2, GINS2, GJA8, GMFB, GNAS, GNB5, GPALPP1, GPATCH2L, GPHN, GPR139, GTF2A1, H3-3B, HAO1, HCK, HDC, HEATR6, HECTD2, HFM1, HIPK1, HJV, HM13, HMCN1, HMGCS2, HOXC13, HRNR, HSD17B2, HTATIP2, HTR2A, HYDIN, IER5, IL19, INTS2, IVNS1ABP, JDP2, KCND3, KCNH5, KCNJ4, KCNK2, KCNT2, KIF16B, KIFAP3, KLHL36, KMT5B, KRT6C, KRT8, KTN1, LAMC1, LAMC2, LCOR, LCP1, LDHC, LDHD, LEO1, LGR4, LIMA1, LIN7A, LRCH1, LRFN5, LRRC42, LRRC4C, LYPLAL1, LYSMD2, MAB21L3, MACROD2, MAF, MAP4K5, MAPK6, MARCHF10, MARK3, MBIP, MBTPS1, MC3R, MCL1, MDGA2, MDM4, MED13, MED6, MEIOB, METTL15, METTL9, MICAL2, MIPOL1, MLH3, MNAT1, MON2, MPHOSPH6, MR1, MRC2, MROH8, MRPL9, MSRB3, MTIF3, MVD, MYLK2, MYO5A, MYO5C, MYOM1, MYRFL, NACA2, NAV1, NAV2, NBPF1, NBPF10, NBPF11, NBPF15, NBPF20, NBPF4, NCOA3, NECAB2, NEK7, NEU3, NFASC, NFATC2, NGF, NHLH2, NKX2-1, NLE1, NMNAT2, NOTCH2, NPEPL1, NR5A2, NRAS, NRXN3, NTNG1, NUMA1, NUMB, NUP107, OLFML3, ONECUT1, OTUD7B, P2RY2, P4HA3, PAAF1, PAK1, PAPPA2, PARD6B, PARN, PAX9, PCBP2, PCK1, PCNX1, PDE3A, PDE4DIP, PDHX, PDRG1, PDZK1, PECAM1, PEX11B, PFDN4, PHACTR3, PHGDH, PHOX2A, PHTF1, PKP1, PLCB1, PLCG1, PLD4, PLEKHA6, PLEKHB1, PLEKHG3, PLXDC2, PMEPA1, PML, POGZ, POLD3, POTEB, PPFIA1, PPM1A, PPM1D, PPM1E, PPP1R12B, PPP1R15B, PPP4R3A, PPP4R4, PPP6R3, PRELID3B, PREX1, PRKAB2, PRKCH, PRMT3, PRMT6, PRPF3, PRR11, PRRX1, PSMA6, PSMB4, PTGFRN, PTPN22, PTPRB, PTPRC, PTPRM, PTPRR, PTPRT, RAB22A, RAB29, RAB3IP, RAB6A, RABGAP1L, RAD51B, RAD51C, RAE1, RBFOX1, RBM38, RC3H1, REG4, RELT, REM1, RGS6, RGSL1, RHEX, RIPOR3, RNF115, RPS3, RPS6KB1, RSBN1, RTEL1, RUBCNL, S100A10, S100A11, SCG3, SCP2D1, SDR42E1, SEC16B, SEC22B, SEL1L, SERPINA1, SERPINA3, SETDB1, SIKE1, SIPA1L1, SKA2, SKAP1, SLC11A2, SLC22A15, SLC24A3, SLC25A21, SLC25A24, SLC25A44, SLC27A2, SLC38A6, SLC60A1, SLIRP, SNRPE, SORCS1, SOX6, SPATA17, SPCS2, SPO11, SPPL2A, SPTB, SPTLC2, SRGAP1, STON2, STX16, STX6, SUCO, SULF2, SWT1, SYCP1, SYT16, SYT6, SYTL2, SYVN1, TAFA2, TBX2, TBX4, TC2N, TCHHL1, TDRD5, TDRKH, TEAD1, TEX14, TEX2, TFAP2C, TGFB2, TGFB3, THAP12, THEM4, TIPE3, TLK2, TMCC2, TMEM183A, TMEM260, TMEM81, TMEM9, TMOD2, TMOD3, TNFAIP2, TNNI1, TOP1, TOR1AIP1, TOR1AIP2, TPT1, TPX2, TRIM33, TRIM37, TRPM7, TSC22D1, TSG101, TSHB, TSHR, TSHZ2, TSPAN2, TSPAN8, TTC17, TTC6, TTLL5, TTLL9, TUBD1, TUFT1, TXNDC16, UNC79, USH2A, USP14, USP32, USP50, USP8, UVRAG, VAC14, VANGL1, VAPB, VAV3, VMP1, WDR25, WDR72, WDR74, WWOX, XKR7, XPR1, YBEY, YPEL2, ZBP1, ZC3H13, ZDHHC20, ZFP64, ZFYVE1, ZHX3, ZMYND8, ZNF217, ZNF281, ZNF285, ZNFX1
